Source: Rummagene, which extracts columns of genes from supplementary tables. Genes are given as human symbols even where the study used another organism, and not in the table's order.

Genes (12): PDCD1, ARHGEF9, PGK1, SSH2, FANCF, VEGFA, EMX1, LSP1, GAPDH, DMD, MECP2, PCSK9
Column: 41467_2024_45763_MOESM4_ESM.xlsx-NGS_Target_Sites-Gene

Genes (25): GRIN2B, PPP1R12C, PDCD1, TTR, ARHGEF9, RBM20, CLN3, PCSK9, DMD, EMX1, LSP1, SHANK3, CCR5, SEC61B, CFTR, VEGFA, CYBB, LMNA, BCL11A, BRIP1, CUL3, FANCF, SOD1, GAPDH, MECP2
Column: 41467_2024_45763_MOESM4_ESM.xlsx-Guide-Target_Library-locus; 41467_2024_45763_MOESM6_ESM.xlsx-Figure_2b_2c_2d-genomic_locus

Genes (5): FANCF, LSP1, PCSK9, VEGFA, ARHGEF9
Column: 41467_2024_45763_MOESM6_ESM.xlsx-Figure_S4d-locus

Paper: PMC10874451
